Paper: PMC11197818
Gene lists read by software from the paper's tables and supplementary files (Rummagene). Names were converted to human gene symbols, whatever the organism studied; row order is not kept.

Column: main.nxml-Table_2-Biological_change
Genes (6): TH, RUNX3, NOTCH2, PHOX2B, DICER1, ALK
